Paper: PMC7540540
Gene lists read by software from the paper's tables and supplementary files (Rummagene). Names were converted to human gene symbols, whatever the organism studied; row order is not kept.

Column: EJHF-22-1147-s001.docx-1-Unnamed_0
Caption: characteristics of patients with normal geometry or concentric remodeling are provided in supplementary Table **S3**  Table S1. Baseline characteristics of the validation cohort. Table S2. Measurements using Olink Proseek®. Table S3. Baseline characteristics of the index cohort, including patients with normal geometry and concentric remodelling Figure S1. Overall survival in the index cohort stratified by left ventricular geometry. Figure S2. Overall survival in the validation cohort stratified by left ventricular geometry. Figure S3. Unweighted Kaplan–Meier curves for <50% up‐titration vs. >50% up‐titration of angiotensin‐converting enzyme inhibitors/angiotensin receptor blockers and beta‐blockers. Figure S4. Heatmap of protein–protein correlations in concentric hypertrophy. Figure S5. Heatmap of protein–protein correlations in eccentric hypertrophy. Figure S6. Flow‐chart of patient selection  Click here for additional data file
Genes (73): MMP3, MEPE, FAS, PRTN3, RETN, CDH5, CD163, ITGB2, EGFR, IL1R1, PI3, TNFRSF10C, CCL15, CHI3L1, SFTPD, HSPG2, IL1R2, CCL22, CPB1, AXL, MPO, MMP2, IGFBP1, SELP, TREML2, CD93, LTBR, PCSK9, CXCL16, AZU1, TFF3, KLK6, PLAUR, DLK1, SPON1, RARRES2, ICAM2, ALCAM, PGLYRP1, MMP9, GDF15, COL1A1, IL6R, FABP4, CTSD, ANPEP, CTSZ, EPHB4, TNFRSF1A, CNTN1, TFPI, GRN, SELE, SPP1, CASP3, CCL16, IGFBP7, PECAM1, SCGB3A2, MB, IL17RA, TNFRSF1B, PON3, TNFRSF11B, CCL2, CPA1, TNFRSF14, TIMP4, CSTB, CHIT1, CCL24, TNFSF13B, TRRAP
